Paper: PMC7359459
Source: Rummagene, which extracts columns of genes from supplementary tables. Genes are given as human symbols even where the study used another organism, and not in the table's order.

Column: 12885_2020_7135_MOESM1_ESM.xlsx-Table_S1-Unnamed_1
Caption: PowerUp SYBR Green Mastermix (A25742, Applied Biosystems, Foster City, CA) and custom primers Table **S1**  Additional file 1: Table S1. Primers for qPCR validation of differentially expressed genes in hPSCs
Genes (187): NEK2 FAM13C SMAGP CDCA5 BCL7A CRABP2 TRIM6 RSAD2 GK LAMC1 DSCC1 CXCL5 WDR62 HLA-DMA ACSS3 ESM1 KIF20B KIF24 COLEC12 PRMT6 PTGES NR4A3 MPP4 APOBEC3G KIF14 SLC12A7 SPDL1 ART4 MYBL2 PLAU AJAP1 PODNL1 CCDC69 LMTK3 TOP2A SYNE3 ITGA6 DPYSL3 AURKB HERC6 IGF1 COL5A3 GLP2R ADAMTS2 F2RL3 SKA3 ITGA7 NEFL PCDH9 CLDN1 PAPPA2 ITGA2 OAS1 PDE4C HECW2 TSPAN18 E2F1 TMT1A CHAF1A EXTL1 SDK2 VWA1 UBA7 LRRC15 CACNA2D3 IFIT2 GINS2 MX1 C3 MGARP KIFC1 PTX3 ASF1B PLK4 CENPA ABLIM1 EPHB1 LYNX1 CD40 TNFRSF10C EDNRB ABI3BP RARRES2 FSTL1 HJURP GINS1 IL1B FER1L5 TINAGL1 FBXL22 ZGRF1 FILIP1 TNC LRRN4 QPRT TCEA3 FMOD TMEM37 ODAPH BCL2 DCLK3 NRAS PBK H1-2 ADAMTS12 SKA1 NUSAP1 IQGAP3 PYGM CEND1 GNAO1 E2F7 ASPM PCDH1 KNL1 EXO1 MAP3K9 PPP1R14A SPTBN2 H2BC21 CDK18 CENPF IFITM1 ZNF367 KIF18B EMP1 TGM2 HSPB7 CABP1 SFRP4 IPPK SELENBP1 PTCHD4 POGLUT2 KIAA1549L MYBL1 CILP IGFBP3 MX2 POLQ FBXO32 TPCN1 DTL KCNH2 CCL11 CENPE TMEM158 CKAP2L PTGS2 INPP5D PPP1R14C DES ANO1 TET3 AGT MUC1 F2RL1 IFIT3 PIK3AP1 ADA2 DYSF PIK3C2B BST2 MKI67 ACTC1 PODXL ADGRD1 CDH20 SDSL EPDR1 PLK1 GPR155 APLP1 LCTL COX7A1 XRCC2 XXYLT1 IFIT1 TMEM63C KY IL1R1 BLM ANKRD37 FANCD2 RGS5 ESCO2 CDKN3

Column: 12885_2020_Article_7135.nxml--Gene_Symbol
Genes (43): LAMC1 NRAS ITGA2 H1-2 PPP1R14C FBXO32 IGF1 E2F7 COL5A3 EXO1 AURKB CLDN1 IGFBP3 PCDH9 MYBL2 GNAO1 CXCL5 HLA-DMA BCL7A PLAU PYGM H2BC21 BCL2 POGLUT2 DPYSL3 KIAA1549L E2F1 FSTL1 ITGA6 PIK3AP1 PRMT6 TNFRSF10C ITGA7 HERC6 IL1B BLM IQGAP3 NEFL ADAMTS2 EMP1 XXYLT1 TET3 DCLK3

Column: 12885_2020_7135_MOESM2_ESM.docx-0-Gene_Name
Caption: FDR < 0.05 and log FC < -1 or > + 1 respectively (Table **S2**)  Additional file 2: Table S2. Differentially expressed genes as identified by RNAseq analysis in miR-29a overexpressing hPSCs as compared to control cells
Genes (44): FSTL1 PLAU CXCL5 MYBL2 NRAS H1-2 BCL7A PYGM AURKB BCL2 DCLK3 KIAA1549L PRMT6 IGF1 XXYLT1 CLDN1 POGLUT2 DPYSL3 TET3 IQGAP3 ESM1 EMP1 PPP1R14C HLA-DMA E2F1 LAMC1 IGFBP3 EXO1 GNAO1 ITGA6 PIK3AP1 ADAMTS2 NEFL ITGA2 H2BC21 PCDH9 BLM COL5A3 ITGA7 HERC6 FBXO32 TNFRSF10C IL1B E2F7
